Gene lists read by software from the paper's tables and supplementary files (Rummagene). Names were converted to human gene symbols, whatever the organism studied; row order is not kept.

Genes (5): CD2AP IRF6 MTR PSD TWIST1
Column: fnbeh-18-1329638.nxml-Table_1-Model

Paper: PMC10823433
